Paper: PMC11149468
Source: Rummagene, which extracts columns of genes from supplementary tables. Genes are given as human symbols even where the study used another organism, and not in the table's order.

Column: medscimonit-30-e944052.nxml-Table_2-Unnamed_0
Genes (12): TIMP4, MMP8, BSG, MMP3, MMP2, MMP7, MMP13, MMP10, TIMP1, MMP12, MMP9, TIMP3
